Paper: PMC6308394
Source: Rummagene, which extracts columns of genes from supplementary tables. Genes are given as human symbols even where the study used another organism, and not in the table's order.

Column: fonc-08-00646.nxml--Gene
Caption: connexin mutations and their consequences in a variety of diseases is provided in Table **1**  Genetic disorders resulting from connexin mutationsGJB2GJB6GJB4GJB3GJC3GJB1GJA5GJA1GJC1/GJA7GJA3GJC2/GJA12GJA8
Genes (10): GJB3 GJA8 GJA5 GJB2 GJA3 GJB1 GJB4 GJC3 GJA1 GJB6
